Source: Rummagene, which extracts columns of genes from supplementary tables. Genes are given as human symbols even where the study used another organism, and not in the table's order.

Genes (21): AKT1 ARID1A BAP1 BRCA1 BRCA2 CBFB CDH1 CHEK2 GATA3 KMT2C MAP2K4 MAP3K1 MEN1 NCOR1 NF1 PIK3CA PTEN RUNX1 SF3B1 TBX3 TP53
Column: 41523_2020_Article_176.nxml--Unnamed_0
Caption: Mb per tumor in the lowest MD compared with the highest MD (0.78 [range 0.**2**)  Somatic driver mutation profile in breast cancers diagnosed in the lowest and lowest quintiles of mammographic densityGeneAKT1ARID1ABAP1BRCA1BRCA2CBFBCDH1CHEK2GATA3KMT2CMAP2K4MAP3K1MEN1NCOR1NF1PIK3CAPTENRUNX1SF3B1TBX3TP53

Genes (24): AKT1 ARID1A ATM BAP1 BRCA1 BRCA2 BRIP1 CBFB CDH1 CHEK2 GATA3 KMT2C MAP2K4 MAP3K1 MEN1 NCOR1 NF1 PIK3CA PTEN RUNX1 SF3B1 STK11 TBX3 TP53
Column: 41523_2020_176_MOESM3_ESM.xlsx-Supplementary_dataset-Unnamed_34; 41523_2020_176_MOESM3_ESM.xlsx-Supplementary_dataset-Unnamed_39
Caption: Dataset. The cancers in each quintile were similar in age and grade (Supplementary Table **4**)  Supplementary Dataset

Paper: PMC7414106
